Paper: PMC4651663
Source: Rummagene, which extracts columns of genes from supplementary tables. Genes are given as human symbols even where the study used another organism, and not in the table's order.

Column: JIR2015-630287.nxml--Protein
Genes (7): AMHR2, CD4, CD8A, IFNA1, IL2, KLRB1, TNF
